Paper: PMC9458794
Gene lists read by software from the paper's tables and supplementary files (Rummagene). Names were converted to human gene symbols, whatever the organism studied; row order is not kept.

Column: 43044_2022_Article_300.nxml--Gene
Caption: tool, including TargetScan, mirDB and MirTarBase tools, was used to classify and annotate both miR-19**4**  Predicted targeted genes for has-mir-194-5p (based on MANE transcript)CACNA2D1CACNA1CATP1B3ATP1A1RYR2TGFB2DAG1TTNITGA2Common target genes in the used KEEG pathwaysCACNA2D1, CACNA1C, RYR2
Genes (9): TGFB2, CACNA1C, TTN, ATP1A1, CACNA2D1, ITGA2, RYR2, ATP1B3, DAG1
